Source: Rummagene, which extracts columns of genes from supplementary tables. Genes are given as human symbols even where the study used another organism, and not in the table's order.

Genes (7): SMYD3, PRMT5, SMYD2, ASH1L, NSD2, COMT, EHMT2
Column: molecules-23-02965.nxml--Enzyme
Caption: Coot. The remodeled AdoMet coordinates were then used to measure the tetrel bond geometries (**Table 1**)  Crystallographic survey of methyl tetrel bonding in AdoMet-dependent methyltransferasesASH1LBud23COMTDhpIG9AGLPMMSETPrmAPRMT5RsmFSMYD2SMYD3

Paper: PMC6278250
